Paper: PMC11389906
Source: Rummagene, which extracts columns of genes from supplementary tables. Genes are given as human symbols even where the study used another organism, and not in the table's order.

Column: pcbi.1012408.s001.docx-2-Marker; pcbi.1012408.s001.docx-3-Marker
Genes (96): ABL1, ADAM8, ADAMTS15, ANXA1, AR, CA9, CCN1, CCN4, CD160, CD207, CD27, CD48, CD70, CDKN1A, CEACAM1, CEACAM5, CPE, CRNN, CRP, CTSV, CXCL13, CXCL17, DLL1, EGF, EPHA2, ERBB2, ERBB3, ERBB4, ESM1, FADD, FASLG, FCRLB, FGFBP1, FLT4, FOLR1, FOLR3, FURIN, GAL, GPC1, GPNMB, GZMB, GZMH, HGF, ICOSLG, IFNGR1, IGF1R, IL6, IL6ST, ITGAV, ITGB5, KDR, KITLG, KLK11, KLK13, KLK14, KLK8, LY9, LYN, LYPD3, MDK, METAP2, MIA, MSLN, MUC16, NECTIN4, NT5E, PKM, PODXL, PPY, RET, RSPO3, S100A11, S100A4, SCAMP3, SDC1, SEZ6L, SMAD5, SPARC, TCL1A, TFPI2, TGFA, TGFBR2, THBS2, TLR3, TNFRSF19, TNFRSF4, TNFRSF6B, TNFSF10, TNFSF13, TXLNA, VEGFA, VIM, VWF, WFDC2, WIF1, XPNPEP2

Column: pcbi.1012408.s001.docx-10-PODXL
Genes (10): ANXA1, CXCL13, CXCL17, EGF, FCRLB, IGF1R, ITGAV, MIA, MUC16, TFPI2

Column: pcbi.1012408.s001.docx-10-VEGF-A
Genes (7): GPC1, ITGB5, LYN, S100A4, SCAMP3, TCL1A, TNFSF13

Column: pcbi.1012408.s001.docx-10-VEGFR-2_KDR
Genes (9): ABL1, CD27, GZMB, KLK13, LY9, RET, S100A11, SPARC, TNFRSF19

Column: pcbi.1012408.s001.docx-10-VEGFR-3_LFT4
Genes (7): CD48, EPHA2, GZMH, HGF, TNFRSF6B, VIM, WFDC2

Column: pcbi.1012408.s001.docx-10-RSPO3
Genes (9): CD70, CDKN1A, CPE, CRNN, ESM1, FGFBP1, TLR3, TNFRSF4, TXLNA

Column: pcbi.1012408.s001.docx-10-IL6
Genes (8): ADAM8, CD160, DLL1, GPNMB, ICOSLG, MSLN, PPY, XPNPEP2

Column: pcbi.1012408.s001.docx-10-IFN-gamma-R1_IFNGR1
Genes (7): CD207, CEACAM1, CTSV, FADD, LYPD3, SEZ6L, WIF1

Column: pcbi.1012408.s002.xlsx-Figure3_data-Feature
Genes (42): ABL1, ADAM8, ADAMTS15, ANXA1, AR, CA9, CCN1, CD160, CD207, CD27, CD48, CD70, CDKN1A, CEACAM1, CEACAM5, CPE, CRNN, CRP, CTSV, CXCL13, CXCL17, DLL1, EGF, EPHA2, ERBB2, ERBB3, ERBB4, ESM1, FADD, FASLG, FCRLB, FOLR1, FOLR3, GPNMB, GZMB, ICOSLG, IL6ST, ITGAV, MUC16, PKM, THBS2, VWF
